Paper: PMC3886828
Gene lists read by software from the paper's tables and supplementary files (Rummagene). Names were converted to human gene symbols, whatever the organism studied; row order is not kept.

Column: v1.xml-Table_1-Gene
Genes (11): BRD10, DMAC1, ERMP1, GLDC, IL33, KDM4C, MLANA, RANBP6, RIC1, TPD52L3, UHRF2
